Source: Rummagene, which extracts columns of genes from supplementary tables. Genes are given as human symbols even where the study used another organism, and not in the table's order.

Genes (2219): A1BG, A2M, AAMDC, ABCB1, ABCB5, ABCB7, ABCC4, ABCC6, ABCC9, ABCG2, ABHD10, ABRACL, ABRAXAS1, ACAP2, ACBD7, ACER3, ACKR5, ACSF2, ACSL4, ACSL5, ACSM2B, ACTA2, ACTG1, ACTG2, ACTR2, ACTR3, ACVRL1, ADAM12, ADAM29, ADAM32, ADAM9, ADAMDEC1, ADAMTS20, ADAMTS3, ADAMTS5, ADAMTSL3, ADARB1, ADCYAP1R1, ADGRE1, ADGRF5, ADGRG6, ADGRL4, ADISSP, ADO, ADORA3, ADPRH, ADSS2, ADTRP, AFAP1L1, AGL, AGTPBP1, AHNAK, AHR, AIF1, AIP, AIPL1, AKAP11, AKAP14, AKIRIN2, AKR1C3, ALCAM, ALDH1B1, ALDH7A1, ALDOB, ALG10B, ALKAL1, ALOX5AP, ALX1, AMHR2, AMIGO2, ANAPC11, ANGPT1, ANGPT2, ANKMY2, ANKRD1, ANKRD18A, ANKRD33, ANKRD50, ANO3, ANO6, ANOS1, ANTXR1, ANTXR2, ANXA1, ANXA11, ANXA2, ANXA4, AOAH, AP1AR, AP1S1, AP2S1, APBB1IP, APEX1, APH1A, APLF, APLN, APLNR, APLP2, APOBEC3B, APOBEC3C, APOBEC3G, APP, APRT, AQP1, ARF3, ARF6, ARHGAP12, ARHGAP15, ARHGAP20, ARHGAP29, ARHGAP31, ARHGAP42, ARHGDIB, ARHGEF12, ARHGEF6, ARL13B, ARL2, ARL4A, ARL6, ARL9, ARMC10, ARPC1A, ARPC2, ARPC4, ARPC5, ARRB1, ARRDC3, ART4, ASB13, ASB9, ASH2L, ASPM, ASPN, ASTN2, ASXL2, ATAD1, ATG3, ATG4C, ATOX1, ATP1A3, ATP2B4, ATP5F1B, ATP5MC3, ATP5ME, ATP5MG, ATP5MJ, ATP5MK, ATP5PF, ATP5PO, ATP6AP2, ATP6V0D2, ATP6V0E1, ATP6V1C1, ATP6V1E1, ATP6V1F, ATP6V1G1, ATP6V1H, ATP9A, ATRAID, ATXN10, ATXN7L3B, AXL, B3GALNT1, B3GALT2, B3GNT3, B4GALT5, BACC1, BAMBI, BANF1, BATF3, BCAS2, BCHE, BCL2A1, BCO1, BDH2, BEX1, BEX3, BFAR, BGN, BIN2, BIRC2, BIRC5, BLMH, BLOC1S2, BLVRB, BMP2K, BMP5, BMX, BNIP3L, BOLA2B, BOLA3, BPI, BPNT2, BRCA2, BRI3, BRI3BP, BRINP3, BRIP1, BRK1, BSPRY, BST1, BST2, BTC, BTD, BTF3, BTK, BUB1, BZW2, C11orf86, C12orf75, C18orf54, C1D, C1QA, C1QB, C1QC, C1QL4, C1QTNF5, C1R, C1orf162, C1orf174, C2orf76, C3, C3AR1, C3orf52, C4orf46, C5orf46, C5orf58, C7, C8orf33, C8orf48, C9orf40, CA10, CABP1, CABS1, CACNG8, CADM1, CALCRL, CALHM1, CALHM2, CALHM5, CALHM6, CALM2, CAMK2N1, CAMLG, CAP1, CAPNS1, CAPZA1, CAPZA2, CAPZA3, CAPZB, CARD16, CARD6, CASP1, CASP10, CASP2, CASQ2, CASS4, CAV2, CAVIN2, CBLB, CBX3, CC2D2B, CCDC102B, CCDC158, CCDC160, CCDC170, CCDC190, CCDC50, CCDC69, CCDC71, CCDC85B, CCL14, CCL18, CCL26, CCM2, CCN4, CCNB1, CCNB3, CCNE1, CCNG1, CCNI, CCR1, CCR2, CCR4, CCRL2, CCT2, CCT4, CCT5, CCT8, CCZ1, CD109, CD163, CD163L1, CD180, CD1C, CD1D, CD2, CD200, CD200R1, CD28, CD300C, CD302, CD33, CD34, CD36, CD3D, CD3G, CD40, CD48, CD52, CD53, CD59, CD63, CD68, CD69, CD74, CD83, CD84, CD86, CD93, CD96, CDA, CDC123, CDC27, CDC42, CDC45, CDCA4, CDCA5, CDCA7, CDCA7L, CDCA8, CDCP1, CDH13, CDH17, CDH3, CDH5, CDH6, CDH8, CDH9, CDK15, CDK2, CDK2AP1, CDK4, CDKL5, CDKN1B, CDR2L, CDYL2, CEACAM21, CEL, CENPF, CENPH, CENPI, CENPK, CENPN, CEP135, CEP97, CFH, CFI, CFL1, CFTR, CGGBP1, CHCHD1, CHCHD2, CHCHD3, CHCHD4, CHCHD5, CHCHD6, CHID1, CHMP1B, CHMP4B, CHMP5, CHRM3, CHRNA7, CHST15, CIAO2B, CILK1, CILP2, CIMAP3, CIP2A, CISD3, CKLF, CKS1B, CKS2, CLDN1, CLDN16, CLDN5, CLDND1, CLEC12A, CLEC14A, CLEC1A, CLEC1B, CLEC2B, CLEC3B, CLEC4A, CLEC5A, CLEC7A, CLEC9A, CLIC1, CLIC2, CLIC4, CLMB, CLMN, CLNK, CLNS1A, CLTA, CLTC, CMAS, CMC2, CMKLR1, CMKLR2, CMPK1, CMSS1, CMTM3, CMTM6, CMTM7, CMTR2, CNGB1, CNIH3, CNIH4, CNN3, CNOT6L, CNRIP1, CNTN1, CNTNAP4, COA3, COBLL1, COL14A1, COL15A1, COL1A2, COL3A1, COL4A1, COL5A1, COL5A2, COL6A2, COL6A3, COL8A1, COLEC11, COMMD6, COMMD7, COPRS, COX14, COX16, COX17, COX4I1, COX4I2, COX5B, COX6A1, COX6B1, COX6C, COX7A1, COX7A2, COX7A2L, COX7C, CPA3, CPA6, CPD, CPED1, CPLX3, CPNE2, CPXM2, CR1L, CRABP2, CREB1, CRHBP, CRISPLD1, CRK, CRTAM, CRTAP, CRYGA, CRYGC, CRYGD, CRYZ, CSF1R, CSF2RA, CSRP1, CSRP2, CSTA, CSTPP1, CTNNA3, CTNNB1, CTSB, CTSC, CTSG, CTSK, CTSL, CTSO, CTSS, CTSV, CTTNBP2NL, CWC15, CXCL11, CXCL12, CXCL16, CXCL8, CXCL9, CXXC4, CYB5R2, CYBA, CYBB, CYBRD1, CYGB, CYP2S1, CYP4X1, CYP7B1, CYRIB, CYSLTR1, CYSLTR2, CYTIP, CYTL1, CYYR1, DAB2, DAPP1, DARS1, DAZAP2, DBI, DBNDD2, DCAF13, DCK, DCLRE1B, DCN, DCTN3, DCTPP1, DDR2, DDX3Y, DDX47, DEFB124, DENND2C, DENR, DEPDC1, DEPDC4, DGAT2, DHRS11, DHRS2, DHRS4, DHX40, DIAPH2, DIMT1, DIP2B, DIPK2B, DLG3, DLGAP1, DLGAP5, DLX3, DMAC1, DNAI4, DNAJA1, DNAJB4, DNAJC10, DNAJC15, DNAJC19, DNAJC8, DNASE1L3, DNLZ, DNPH1, DOCK1, DOCK9, DOK6, DOLK, DPF3, DPH5, DPM3, DPP10, DPP4, DPY19L4, DPYSL3, DPYSL5, DRAM2, DRD1, DRD2, DSCC1, DSN1, DSP, DSTN, DTL, DYNLL1, DYNLL2, DYNLRB2, DYNLT5, DYRK3, DYSF, E2F3, EAPP, EBF2, EBF3, EBPL, ECM1, ECM2, ECSCR, ECT2, EDN1, EDNRA, EDNRB, EEF1A1, EEF1B2, EEF1G, EFCAB14, EFNA5, EFNB1, EFNB2, EFNB3, EGFL6, EGFLAM, EGLN3, EIF1, EIF1AY, EIF3D, EIF3E, EIF3F, EIF3H, EIF3K, EIF4A2, EIF4B, EIF4E, EIF4EBP2, EIF5A, ELANE, ELF4, ELK3, ELK4, ELOC, ELP3, ELP5, EMC6, EMCN, EMP1, EMP3, ENG, ENKUR, ENO1, ENO2, ENOPH1, ENPEP, ENTPD1, EPAS1, EPHA5, EPHB1, EPHB6, EPS8, ERG, ERH, ERI3, ERLIN1, ERP27, ERP29, ERVV-1, ERVV-2, ESAM, ESCO2, ESD, ETFB, ETNK2, ETS1, EVI2A, EXT2, EXTL3, EYS, F2R, F2RL1, F2RL2, FABP4, FABP5, FAHD2A, FAM124B, FAM149A, FAM162A, FAM168B, FAM169A, FAM181B, FAM216B, FAM241A, FAM89A, FANCB, FANCD2, FANCI, FAP, FASTKD1, FAT4, FATE1, FAU, FBL, FBN1, FBXL17, FBXO30, FBXO48, FBXW11, FCER1A, FCER1G, FCGR1A, FCGR2A, FCGR3A, FCGRT, FCMR, FCN3, FCRL3, FCRLA, FDXACB1, FEZ1, FGF13, FGFBP2, FGL2, FH, FHL1, FHL5, FIG4, FIGNL1, FILIP1L, FIS1, FKBP1A, FLG2, FLI1, FLOT2, FLRT2, FLRT3, FLT1, FLT3, FMNL3, FMO3, FMOD, FN1, FNDC1, FNDC10, FNIP2, FOLH1, FOLR1, FOLR2, FOXRED2, FOXS1, FPR3, FRMD4B, FRRS1, FRS2, FSD1L, FTH1, FTL, FUNDC1, FUNDC2, FXN, FYB1, FYTTD1, FZD4, G3BP1, GAB3, GABARAP, GABRA1, GADD45A, GAL3ST3, GAL3ST4, GALNT12, GALNT18, GAPT, GATA2, GBP2, GBP3, GBP4, GCA, GCLM, GCNT4, GCSAM, GCSAML, GDF3, GDPD2, GET3, GGCT, GGH, GID4, GIMAP1, GIMAP2, GIMAP4, GIMAP5, GIMAP6, GIMAP7, GIMAP8, GINS1, GIPC2, GIPC3, GJA4, GJA5, GJC1, GLIPR1, GLIPR2, GLO1, GLOD4, GLOD5, GLRA2, GLRA3, GLRX2, GLRX3, GLRX5, GLS, GLUD1, GLUD2, GM2A, GMDS, GMFG, GNAI2, GNG10, GNG11, GNGT2, GNPDA1, GNS, GOLGA7, GPAT2, GPC4, GPC6, GPIHBP1, GPN1, GPN3, GPR137B, GPR17, GPR183, GPR19, GPR21, GPR34, GPR6, GPR65, GPR85, GPSM3, GPX1, GPX4, GPX8, GRID2, GRINA, GRN, GRP, GRPEL2, GRSF1, GSTO1, GSTP1, GTF2A1L, GTF2A2, GTF2E1, GTF3C6, GTPBP10, GUCA1C, GUCY1A1, GUCY1A2, GUCY1B1, GULP1, GYG2, GYPC, H1-5, H2AC11, H2AC12, H2AC13, H2AC14, H2AC16, H2AC17, H2AC8, H2AZ1, H2BC11, H2BC17, H2BC9, H3C10, H3C11, H3C2, H3C3, H3C6, H3C7, H3C8, H4C1, H4C13, H4C16, H4C2, H4C3, H4C6, H4C8, H4C9, HAPLN1, HAS1, HAUS6, HAVCR2, HBS1L, HCK, HCLS1, HDAC2, HDC, HEBP1, HEG1, HEPH, HEY2, HEYL, HIGD1A, HIGD1B, HIKESHI, HINT1, HLA-DMA, HLA-DMB, HLA-DOA, HLA-DPA1, HLA-DQA1, HLA-DQA2, HLA-DRA, HLA-DRB1, HLX, HMCN1, HMGA2, HMMR, HMOX1, HNMT, HNRNPA0, HNRNPA1, HNRNPD, HNRNPF, HNRNPUL2, HOPX, HOXD8, HPGDS, HRCT1, HRH1, HS3ST2, HSBP1, HSD17B11, HSDL1, HSFY2, HSP90AA1, HTR1A, HTR7, HYAL1, HYAL2, HYCC1, IAH1, IARS2, ICAM2, IDH1, IDNK, IFI16, IFI27L1, IFI27L2, IFI30, IFI44, IFI44L, IFITM2, IFITM3, IFNA6, IFNAR2, IFNG, IFNGR1, IFT25, IFT52, IFT57, IGBP1, IGF1, IGFBP3, IGSF5, IGSF6, IKZF3, IL10RB, IL13RA1, IL13RA2, IL16, IL17D, IL18, IL1R1, IL1RAP, IL21R, IL24, IL27RA, IL32, IL33, IL33R, IL3RA, IMMP2L, IMPA1, INAVA, INHBA, INPP4B, INPP5J, INSM2, INTS7, IPO11, IPO7, IQCB1, IQGAP2, IRAG2, ISCA2, ISOC1, ISY1, ITGA1, ITGA11, ITGA5, ITGA6, ITGAE, ITGB6, ITIH5, ITPRID2, ITPRIPL1, JAG1, JAGN1, JAZF1, JCAD, JCHAIN, KCNA3, KCNA5, KCNG4, KCNIP3, KCNJ15, KCNJ8, KCNK18, KCNK3, KCNMB4, KCNN3, KCTD10, KCTD12, KCTD14, KCTD20, KDM1A, KDM5D, KDR, KIAA1143, KIAA1549L, KIF18A, KIF20A, KIF21B, KIF2C, KIF9, KIT, KITLG, KLF11, KLF8, KLHDC8B, KLHL23, KLHL4, KLHL6, KLHL8, KLK10, KLK11, KLRB1, KPNA2, KPNA3, KPNA4, KRT14, KYAT3, LACTB2, LAGE3, LAIR1, LAMA2, LAMB1, LAMC1, LAMP2, LAMTOR1, LAMTOR2, LAMTOR4, LAMTOR5, LAP3, LAPTM5, LASP1, LAT2, LAYN, LBH, LCMT1, LCP1, LDAF1, LDAH, LDB2, LDHA, LDHB, LEMD1, LEPR, LEPROT, LEPROTL1, LGALS1, LGALS2, LGALS9, LGALS9C, LGI2, LGMN, LHCGR, LHX6, LILRA1, LILRA2, LILRB5, LIMS1, LIPA, LIPJ, LIPN, LIX1L, LMBRD1, LMO2, LNPK, LOX, LPAR6, LPCAT2, LPL, LPO, LRATD1, LRATD2, LRFN5, LRPPRC, LRRC17, LRRC18, LRRC25, LRRC3B, LRRC42, LRRC55, LRRC58, LRRC70, LRRC8C, LRRK2, LRRN3, LRTOMT, LSAMP, LSM1, LSM10, LSM12, LSM2, LSM3, LSM4, LSM6, LST1, LTAP1, LURAP1, LUZP1, LXN, LY6H, LY86, LYN, LYPD1, LYPD6, LYPLA1, LYSET, LYVE1, LYZ, MACF1, MACIR, MAD2L1, MALL, MAML2, MAOB, MAP3K1, MAP3K20, MAP3K8, MAP4K4, MAPK15, MBOAT2, MC4R, MCM2, MCM3, MCM5, MCM6, MCTP1, MCU, MDFIC, MDM2, MEA1, MECOM, MED10, MEF2A, MEGF10, MEGF9, MELK, METTL15, METTL9, MFAP2, MFSD1, MGAT3, MGP, MID2, MIEN1, MILR1, MINDY3, MIS18BP1, MIXL1, MKRN3, MMADHC, MME, MMP1, MMP14, MMP2, MMP9, MMRN1, MND1, MNDA, MOB1A, MOB1B, MOCS3, MOSPD1, MOSPD2, MPC2, MPEG1, MPP1, MPP4, MRAP2, MRC1, MRE11, MRPL10, MRPL11, MRPL12, MRPL13, MRPL15, MRPL21, MRPL36, MRPL37, MRPL39, MRPL45, MRPL51, MRPL58, MRPS10, MRPS12, MRPS18C, MRPS23, MRPS24, MRPS28, MRPS35, MRTFB, MS4A14, MS4A2, MS4A4A, MS4A6A, MS4A7, MSANTD3-TMEFF1, MSANTD4, MSH6, MSN, MSR1, MSRA, MSRB3, MT-ND4L, MTCH2, MTMR2, MTMR6, MTMR8, MTX2, MUSK, MXRA5, MYCT1, MYL12A, MYL12B, MYL4, MYL6, MYOCD, MYOZ1, MZT2A, NACA, NAGA, NAIF1, NAT1, NAXE, NCAPG, NCF2, NCK1, NCKAP1, NCKAP1L, NCOA3, NCOA4, NDC80, NDRG3, NDUFA11, NDUFA12, NDUFA13, NDUFA2, NDUFAB1, NDUFAF4, NDUFB10, NDUFB11, NDUFB2, NDUFB3, NDUFB5, NDUFB6, NDUFC1, NDUFC2, NDUFS3, NECAB1, NECAP2, NECTIN3, NEDD4, NEDD8, NEIL3, NENF, NET1, NEXN, NFE2L1, NFKB1, NFYA, NGF, NHLRC4, NHP2, NHSL2, NID1, NID2, NIF3L1, NIPA2, NLGN4Y, NLRP14, NME1-NME2, NME4, NME5, NMRK2, NOMO1, NOSTRIN, NPC2, NPTN, NPY1R, NPY2R, NPY5R, NQO1, NR0B2, NR1H4, NR2E1, NR5A2, NRAS, NRP1, NSG2, NSMAF, NTAQ1, NTF3, NTRK2, NUDT1, NUDT2, NUDT7, NUPR2, NUSAP1, NUTF2, NWD2, NXNL2, NXT2, OAS2, OAT, OAZ1, OAZ2, OBP2A, OCM, OGN, OLFML1, OLFML2A, OLFML2B, OR13G1, OR14A2, OR2A1, OR2A14, OR2A2, OR2A5, OR2AK2, OR2L13, OR2L2, OR2L3, OR2L5, OR2L8, OR4F21, OR4N4, OR51E1, OR51L1, OR51T1, OR52A1, OR52A5, OR52E2, OR52J3, OR6B1, OR9A2, OR9A4, ORAI1, ORC5, ORC6, ORMDL3, OSMR, OST4, OTUD3, OTUD4, OXA1L, OXSM, P2RY12, P2RY13, P2RY8, P4HA1, PA2G4, PABPC4, PABPC4L, PABPC5, PAIP1, PAK1IP1, PAK2, PALB2, PALM2AKAP2, PALMD, PANX1, PAPSS1, PARL, PARM1, PARP4, PARPBP, PARS2, PARVB, PBK, PCBP1, PCDH1, PCDH11Y, PCDH12, PCDH18, PCDH7, PCDHAC2, PCNA, PCSK2, PCTP, PCYT1B, PDCD1LG2, PDCD2, PDE1A, PDE4B, PDE6G, PDE6H, PDE7B, PDLIM1, PDP1, PDRG1, PDSS1, PDZD11, PEG3, PELO, PEPD, PET117, PEX5, PF4V1, PFDN1, PFDN5, PGM2L1, PGM5, PHF20, PHLDA1, PHLDB2, PICALM, PIEZO2, PIGF, PIGX, PIK3AP1, PIK3C2G, PIK3CG, PIKFYVE, PINK1, PIP4K2C, PIP4P2, PITPNA, PITX2, PKIG, PKM, PKP4, PLA1A, PLA2G3, PLA2G4A, PLA2G5, PLAA, PLAAT4, PLAT, PLBD1, PLCXD2, PLCZ1, PLD1, PLEKHA5, PLEKHB2, PLET1, PLIN2, PLIN3, PLLP, PLPP3, PLPPR1, PLS3, PLVAP, PLXDC2, PNP, POC1A, PODXL, POGLUT3, POLR2K, POLR2L, POLR3K, POMK, POMP, POSTN, POU2AF3, PPA2, PPARG, PPCS, PPFIBP2, PPIA, PPIE, PPIL3, PPP1R14A, PPP1R16B, PPP1R18, PPP1R1A, PPP2CB, PPP3CC, PPP4C, PPT1, PRCP, PRDM1, PRDM6, PRDX5, PRDX6, PRELID1, PRLHR, PRMT3, PRMT6, PRND, PROCR, PROS1, PRPS2, PRR11, PRR13, PRR19, PRRG1, PRSS1, PRSS23, PRSS37, PRSS58, PRTN3, PSAP, PSMA2, PSMA7, PSMB2, PSMB3, PSMB6, PSMB7, PSMB9, PSMD10, PSMD13, PSMD2, PSME1, PSTPIP2, PTAFR, PTER, PTGER3, PTGES, PTGES3, PTGFRN, PTGS1, PTGS2, PTHLH, PTK2, PTPA, PTPN22, PTPN3, PTPRB, PTPRC, PTPRQ, PTS, PVALB, PYURF, QKI, QPRT, QRFPR, QTMAN, RAB13, RAB29, RAB32, RAB38, RAB39A, RAB5C, RAB5IF, RABGGTB, RABL3, RACGAP1, RAD23B, RAD51AP1, RAI14, RALA, RALB, RALY, RAMAC, RAMP1, RAMP2, RANBP1, RANBP3L, RANGRF, RAP1A, RAP1B, RAP2A, RAP2B, RAPGEF5, RASA1, RASGEF1B, RASSF2, RASSF3, RASSF9, RB1, RBBP7, RBMS1, RBMS2, RBP7, RCBTB1, RCC1, RCC2, RCHY1, RCOR1, RCSD1, RD3, RECK, RECQL, RELL1, RERG, RERGL, RESF1, RESP18, REST, RFC2, RFC4, RFK, RFLNB, RFTN1, RFTN2, RGS1, RGS18, RGS5, RHBDD1, RHBG, RHOA, RHOC, RHOG, RHOQ, RLN2, RNASE1, RNASE11, RNASE6, RNASEH2A, RNASEH2B, RNASEK, RNASET2, RND3, RNF125, RNF139, RNF14, RNF144B, RNF181, RNF182, RNF19B, RNF5, ROBO1, ROMO1, ROR2, RP2, RPAP3, RPE65, RPF2, RPL10, RPL10A, RPL11, RPL12, RPL13, RPL13A, RPL14, RPL15, RPL17, RPL18A, RPL19, RPL21, RPL22, RPL23, RPL23A, RPL24, RPL26, RPL27, RPL27A, RPL28, RPL29, RPL3, RPL30, RPL31, RPL32, RPL34, RPL35, RPL35A, RPL36, RPL36A, RPL37A, RPL38, RPL39, RPL41, RPL5, RPL6, RPL7, RPL7A, RPL8, RPL9, RPLP0, RPLP1, RPLP2, RPN2, RPS10, RPS12, RPS13, RPS14, RPS15, RPS15A, RPS16, RPS17, RPS18, RPS19, RPS2, RPS20, RPS21, RPS23, RPS24, RPS25, RPS26, RPS27, RPS27A, RPS27L, RPS28, RPS29, RPS3, RPS3A, RPS4X, RPS4Y1, RPS5, RPS7, RPS8, RPS9, RPSA, RPSA2, RRAGC, RRAGD, RRAS, RSL1D1, RSL24D1, RSU1, RTN4, RUMY3, RUNDC3B, RUVBL1, RXFP1, S100A10, S100A11, S100A12, S100A16, S100A3, S100A4, S100A8, S100A9, S100Z, S1PR1, S1PR3, SAAL1, SAMD12, SAMHD1, SAMTOR, SAT1, SAT2, SCARB2, SCG3, SCHIP1, SCIMP, SCLY, SCN2B, SCOC, SCRT1, SDC1, SDC2, SDC4, SDCBP, SDHAF2, SDHD, SDR42E1, SDSL, SEC11A, SELENOH, SELENOP, SELENOT, SELENOW, SELP, SEMA3D, SEMA5A, SEMA6D, SEMA7A, SEPHS2, SERAC1, SERINC4, SERPINA1, SERPINA10, SERPINB7, SERPING1, SERTAD4, SESTD1, SET, SETD9, SF3B4, SF3B6, SFRP1, SFT2D1, SGK1, SGO1, SGPL1, SGPP2, SH3BGRL, SH3GL3, SHCBP1, SHE, SHISA5, SHISAL2B, SHMT1, SIAE, SIGLEC10, SIGLEC12, SIGLEC5, SIGLEC7, SIGLEC8, SINHCAF, SIRPB2, SIX6, SKA1, SKP2, SLA, SLAIN1, SLAMF1, SLAMF6, SLAMF7, SLC14A1, SLC14A2, SLC15A4, SLC16A4, SLC17A8, SLC18A1, SLC18A3, SLC20A1, SLC25A11, SLC25A15, SLC25A26, SLC25A30, SLC25A43, SLC25A5, SLC26A3, SLC26A9, SLC27A6, SLC30A1, SLC31A2, SLC35A3, SLC35A4, SLC35B2, SLC35F2, SLC37A2, SLC37A4, SLC38A11, SLC39A1, SLC39A10, SLC40A1, SLC44A5, SLC4A10, SLC52A3, SLC61A1, SLC66A3, SLC6A11, SLC71A1, SLC71A2, SLC7A7, SLC9A2, SLCO1C1, SLCO2B1, SLCO4C1, SLF2, SLFN11, SLFN12, SLFN5, SLIRP, SLITRK6, SLN, SLX1B, SMAD5, SMAGP, SMIM15, SMIM3, SMIM43, SMKR1, SMOC2, SMU1, SNAI2, SNAPIN, SNRK, SNRNP48, SNRPC, SNRPD1, SNRPE, SNRPF, SNRPG, SNRPN, SNUPN, SNX12, SNX3, SNX6, SOAT1, SOCS5, SOCS6, SOD1, SOX17, SOX4, SPAG16, SPANXD, SPARC, SPARCL1, SPART, SPATS1, SPATS2L, SPDYE2, SPIC, SPIN1, SPINK2, SPINK4, SPOCK1, SPOCK3, SPOPL, SPP2, SPR, SPTA1, SPTBN1, SPTSSA, SPTSSB, SPX, SRD5A3, SRGN, SRI, SRP14, SRSF9, SSTR3, ST13, ST20-MTHFS, ST6GAL1, ST8SIA1, ST8SIA4, ST8SIA6, STAC, STAP2, STC1, STEAP1B, STIM1, STIP1, STK26, STMN1, STOM, STOML2, STON1, STON2, STRIP2, STX8, STXBP6, SUCLG1, SUCNR1, SUGCT, SULT1B1, SULT1C4, SUMF1, SUMO2, SUMO3, SUPT4H1, SVOP, SWAP70, SYNPO2, TAC4, TACR1, TAF1B, TAGLN3, TAL1, TAS2R3, TAS2R39, TAS2R4, TASL, TAX1BP3, TBC1D2B, TBCA, TCEA3, TCF19, TCIM, TCN2, TCP1, TEAD2, TEK, TENT5C, TES, TESK2, TEX30, TFE3, TFEC, TFF3, TFPI, TGFA, TGFBI, TGFBR2, TGS1, THAP12, THOC7, TIFA, TIMCC, TIMM10, TIMM13, TIMM8A, TIMM8B, TIMMDC1, TIMP2, TIPARP, TLCD2, TLE4, TLR1, TLR2, TLR3, TLR4, TLR7, TLR8, TM2D1, TM2D2, TM4SF1, TM4SF18, TM7SF3, TMA7, TMC7, TMED4, TMEM101, TMEM106C, TMEM109, TMEM11, TMEM119, TMEM123, TMEM126A, TMEM126B, TMEM128, TMEM132C, TMEM144, TMEM147, TMEM14B, TMEM14C, TMEM17, TMEM170B, TMEM183A, TMEM218, TMEM219, TMEM221, TMEM245, TMEM256, TMEM258, TMEM273, TMEM35A, TMEM35B, TMEM37, TMEM42, TMEM50A, TMEM51, TMEM54, TMEM64, TMEM65, TMEM68, TMEM70, TMEM87B, TMEM97, TMEM98, TMPO, TMPPE, TMSB10, TMSB15A, TMSB15B, TMSB4X, TMSB4Y, TNC, TNFAIP6, TNFAIP8, TNFRSF10A, TNFRSF11B, TNFSF11, TNFSF15, TNFSF8, TNNI3, TNNT1, TOMM22, TOMM34, TOMM6, TOP2A, TOP2B, TOPBP1, TOR1A, TP63, TPGS2, TPI1, TPK1, TPM3, TPM4, TPRG1L, TPSAB1, TPST2, TPT1, TPX2, TRAF5, TRAPPC2L, TRAPPC4, TRHR, TRIAP1, TRIM32, TRIM38, TRIM44, TRIM63, TRIM68, TRMT112, TRPC6, TRPV5, TRPV6, TSG101, TSPAN1, TSPAN12, TSPAN14, TSPAN33, TSPAN5, TSTD1, TTC9, TTK, TUBA1B, TUBB, TULP2, TUSC2, TUSC3, TXN, TXNRD3, TYROBP, TYW3, UBA2, UBA52, UBD, UBE2C, UBE2D2, UBE2D4, UBE2F, UBE2L6, UBE2QL1, UBE2S, UBE2T, UBL7, UEVLD, UGCG, UMODL1, UNC119B, UNC13C, UNC5B, UNC5D, UQCR10, UQCRB, UQCRH, UQCRQ, USP12, USP39, USP51, USP9Y, UTP15, UTP23, UTY, UXS1, UXT, VAMP5, VAMP7, VAMP8, VANGL1, VAT1L, VCAM1, VCAN, VCL, VDAC1, VEGFC, VIP, VNN1, VPS35, VPS37D, VPS41, VPS72, VRK1, VSIG4, VTA1, VWF, WASF2, WASF3, WDFY2, WDR35, WDR64, WDR83OS, WDSUB1, WFDC2, WIPF1, WLS, WNK3, WNT16, WSB2, XPO7, YEATS4, YES1, YPEL5, YWHAB, ZBED11, ZBTB10, ZBTB33, ZBTB39, ZC4H2, ZDHHC20, ZDHHC4, ZDHHC9, ZEB2, ZFAND1, ZFAND2A, ZFY, ZMAT2, ZMAT5, ZNF124, ZNF148, ZNF22, ZNF267, ZNF30, ZNF311, ZNF32, ZNF322, ZNF366, ZNF367, ZNF385B, ZNF43, ZNF436, ZNF486, ZNF492, ZNF626, ZNF639, ZNF665, ZNF677, ZNF681, ZNF711, ZNF724, ZNF726, ZNF738, ZNF792, ZNF799, ZNF816, ZNF823, ZNF99, ZSWIM7
Column: 41422_2022_736_MOESM16_ESM.xlsx-DEG_RNA-Unnamed_10
Caption: proportion of different cell types in the tumor microenvironment (Fig. 5a; Supplementary information, Table **S7**)  Table S7

Genes (1423): AARS1, ABCE1, ABCF1, ABHD16A, ACBD3, ACLY, ACSL6, ACSS3, ACTR3B, ACYP2, ADAMTSL1, ADARB1, ADCY3, ADD2, ADPGK, ADSL, ADSS1, ADSS2, AFDN, AFF4, AGA, AGO2, AGO3, AGPAT4, AGPAT5, AHCYL1, AHSA1, AKAP1, AKAP12, AKAP13, AKAP17A, AKAP5, AKAP8L, AKAP9, AKR1B10, AKT1, ALDH18A1, ALDH1A1, ALDH1A2, ALDH1L2, ALDH2, ALDH6A1, ALDH9A1, ALG1, ALG11, ALG2, ALG5, AMBP, AMPD2, ANAPC10, ANGEL1, ANK2, ANKRD44, ANO10, ANP32E, ANXA5, AP1M1, AP2B1, AP3B1, AP3D1, AP3M1, AP3M2, AP3S1, AP4B1, AP5S1, APAF1, APEH, APEX1, APLP2, APMAP, APOA4, APOE, APOM, APPL2, APRT, ARCN1, ARF4, ARFGAP1, ARFGAP3, ARFGEF1, ARFGEF2, ARFIP2, ARFRP1, ARG2, ARHGAP18, ARHGAP26, ARHGAP36, ARHGAP44, ARHGEF1, ARHGEF7, ARL1, ARL2BP, ARL6IP5, ARMC6, ARMCX1, ARMCX2, ARMCX3, ARMCX4, ARPP19, ASAH1, ASAP1, ASAP2, ASCC1, ASCC2, ASCC3, ASNS, ASPH, ASPSCR1, ATL3, ATM, ATP13A1, ATP13A2, ATP1A1, ATP2C1, ATP6V0A2, ATP8A2, ATP8B2, ATXN2, AVEN, AZI2, B3GALNT1, B3GAT3, B3GNT2, B3GNT9, B4GALT1, B4GALT4, BAG1, BAG2, BAG5, BAG6, BAIAP3, BBS1, BBS2, BBS4, BBS7, BBS9, BCAT1, BET1, BET1L, BMPER, BMS1, BOD1L1, BOP1, BRAP, BRIX1, BROX, BTN3A1, BTN3A2, BTN3A3, BUD23, BYSL, C12orf57, C1GALT1, C1GALT1C1, C2CD2L, C6, CAAP1, CAD, CADPS, CADPS2, CALU, CAMK1, CAMLG, CAMSAP2, CAP2, CARS1, CBFB, CBLL1, CBR1, CBX3, CCDC124, CCDC28A, CCDC47, CCDC80, CCDC9, CCN2, CCNK, CCNY, CCP110, CCPG1, CD14, CD274, CD55, CD63, CD99, CDC42BPA, CDC5L, CDH1, CDH18, CDK5, CDK5RAP3, CDR2, CELF3, CELF4, CELF6, CEP41, CEP97, CFAP20, CGNL1, CGREF1, CHD9, CHDH, CHGB, CHM, CHMP2A, CHMP7, CHORDC1, CHP1, CHPF, CHPF2, CIAO1, CLASP2, CLCN4, CLGN, CLIP2, CLPTM1, CLVS1, CMIP, CMPK1, CNNM3, CNOT11, CNOT2, CNOT3, CNPY2, CNTFR, CNTN1, CNTN2, COCH, COG2, COG3, COG4, COG5, COG6, COG7, COL12A1, COL4A3, COMT, COPA, COPB1, COPB2, COPE, COPG1, COPS3, COPS4, COPS5, COPS7A, COPS8, CORO1C, CORO2A, COTL1, CPE, CPM, CPNE6, CPSF2, CPVL, CREG1, CRKL, CRMP1, CRTAC1, CST3, CSTF2, CTBS, CTNND2, CTPS2, CTSF, CTSH, CUL1, CUL4A, CUL4B, CUX1, CXXC1, CYLD, CYP20A1, CYRIA, DAG1, DAPK1, DCAF13, DCLK1, DCN, DCP1B, DCUN1D1, DCUN1D3, DDOST, DDRGK1, DDX1, DDX18, DDX21, DDX23, DDX24, DDX27, DDX31, DDX3X, DDX42, DDX46, DDX49, DDX5, DDX50, DDX51, DDX54, DDX60, DERL1, DGKE, DGKG, DGKH, DHPS, DHRS3, DHRS7B, DHX35, DHX36, DHX38, DHX8, DIAPH1, DIMT1, DIRAS1, DIS3, DKC1, DNAJA2, DNAJB11, DNAJB14, DNAJB4, DNAJB6, DNAJB9, DNAJC1, DNAJC13, DNAJC3, DNAJC7, DNM1, DOCK11, DOHH, DPM1, DPP6, DPP7, DPY19L1, DPY19L3, DR1, DRAP1, DRG1, DTD1, DTX3L, DUS1L, DUS3L, DYNC1LI2, DYNC2H1, DYNC2LI1, DYNLRB1, DYNLT3, EAF1, EBNA1BP2, EDEM3, EDIL3, EEA1, EEF1A1, EEF1A2, EEF1E1, EEF2, EFCAB14, EFEMP1, EFR3A, EHBP1, EHD3, EIF1, EIF2A, EIF2AK2, EIF2AK4, EIF2B2, EIF2B3, EIF2B4, EIF2D, EIF2S1, EIF2S2, EIF3D, EIF3I, EIF3K, EIF4G2, EIF4H, EIF5, EIF6, ELAPOR2, ELP3, EMC1, EML1, ENDOD1, ENPP1, ENPP2, ENPP4, EPM2AIP1, EPRS1, ERAP1, ERC1, ERC2, ERGIC2, ERGIC3, ERLEC1, ERP29, ERP44, ESRP1, ETF1, ETFDH, ETHE1, EXOC6, EXOSC10, EXOSC2, EXOSC3, EXOSC4, EXOSC5, EXOSC6, EXOSC7, EXOSC8, EXT2, FAM114A1, FAM114A2, FAM174A, FAM177A1, FAM234B, FAM3A, FAM3C, FAM8A1, FBL, FBXL8, FBXO22, FBXW8, FEN1, FERMT2, FHL2, FICD, FITM2, FKBP10, FKBP11, FKBP14, FKBP15, FKBP2, FKBP7, FLII, FMO3, FMOD, FNDC3A, FOXK1, FSTL4, FTO, FUBP3, FUCA2, FUT8, G3BP2, GAK, GALC, GALK2, GALNS, GALNT1, GALNT14, GALNT16, GALNT17, GALNT5, GANAB, GAR1, GATAD2A, GATM, GBA1, GBE1, GBP2, GCC1, GCC2, GCN1, GDAP1L1, GDE1, GDI2, GFM2, GFPT1, GFUS, GH1, GK, GLA, GLB1, GLB1L2, GLG1, GLMN, GLRX, GLT8D1, GMPPA, GMPPB, GMPR2, GNAI1, GNAQ, GNB1, GNB2, GNB4, GNB5, GNE, GNG3, GNG4, GNL3, GNL3L, GNPDA2, GNPNAT1, GNS, GOLGA2, GOLGA3, GOLGA4, GOLGA5, GOLIM4, GOLM1, GOLM2, GOLPH3, GOLPH3L, GOLT1B, GON7, GORAB, GORASP2, GOSR1, GPAT4, GPHN, GPI, GPR107, GPR158, GPR180, GPR68, GPRIN3, GPX3, GPX7, GREM2, GRIA2, GSDME, GTF2A1, GTF2F1, GTF2F2, GTF2I, GTPBP1, GTPBP4, GUK1, GYG1, HABP2, HABP4, HACD3, HACL2, HDAC6, HDGFL2, HDLBP, HEATR1, HECW2, HERC4, HEXA, HEXB, HINT1, HIP1R, HLA-B, HLA-C, HLA-F, HM13, HNRNPA0, HNRNPA3, HNRNPAB, HNRNPH2, HNRNPH3, HNRNPK, HOOK3, HPF1, HSP90B1, HSPA12A, HSPA13, HSPA14, HSPA4, HSPA5, HSPA9, HTATIP2, HTATSF1, HTRA1, HYCC1, HYI, HYPK, IARS1, IDS, IER3IP1, IFIT2, IFIT3, IFT27, IGFALS, IGFBP7, IGSF1, IKBIP, ILF3, IMPACT, INA, INHBE, INTS2, INTS9, IPO4, IPO8, IQSEC1, IRF2BP1, IRF2BP2, IRF9, IRGQ, IRS4, ISG15, ITCH, ITM2B, ITM2C, ITPA, ITPRIP, IWS1, JAK1, KCNH8, KCNJ5, KCNK1, KCTD9, KIAA0319, KIAA0513, KIF13B, KIF21A, KIF2A, KIF5C, KLC1, KLHL42, KPNA2, KPNA3, KPNA4, KRI1, KRR1, KSR2, KTI12, LACTB2, LAMA2, LAMC3, LANCL1, LARGE1, LARS1, LCLAT1, LDAH, LEO1, LGALSL, LIG4, LIMCH1, LIN7A, LIPA, LMAN1, LMAN2, LMAN2L, LMBRD2, LMNB2, LMTK2, LPIN2, LRCH2, LRIG1, LRP1, LRPAP1, LRRC59, LRRC8D, LRRFIP1, LSG1, LSM12, LSM14A, LSM5, LSM7, LSR, LYSMD3, LZTFL1, MACO1, MAGI1, MAK16, MAN1C1, MAN2B1, MANF, MAP1A, MAP2K1, MAP3K5, MAPK10, MAPKAP1, MAPRE1, MAPRE2, MARK1, MAST3, MAT2A, MAT2B, MB21D2, MBLAC2, MCEE, MCF2L, MCFD2, MCTS1, ME1, MEGF8, MESD, MEST, METAP2, METTL16, MFSD6, MGAT2, MGLL, MGST2, MIA2, MIA3, MICAL3, MIEF2, MIF4GD, MINDY2, MINK1, MINPP1, MIS12, MLEC, MMS19, MOCS3, MON1B, MORC2, MPC1, MPDZ, MPG, MPHOSPH10, MPP7, MRFAP1, MRTFB, MSI2, MSTO1, MTCL1, MTDH, MTHFD1, MTURN, MX1, MYBBP1A, MYD88, MYDGF, MYG1, MYO1B, MYO5A, MYO5B, MYOF, MYRIP, MZT1, NAA10, NAA15, NAA50, NAAA, NAALAD2, NACAD, NAGK, NAGLU, NANS, NAPB, NAPG, NBEA, NBN, NCAM2, NCBP1, NCBP2, NCK1, NCLN, NCOA5, NCOA7, NDUFAF2, NDUFV2, NDUFV3, NEDD4, NEFM, NEK1, NELFE, NELL2, NENF, NES, NFIC, NFXL1, NHLRC2, NHP2, NID1, NIFK, NISCH, NKIRAS1, NLE1, NMD3, NOC2L, NOC3L, NOC4L, NOLC1, NOP14, NOP16, NOP56, NOP58, NOP9, NPC1, NPM1, NPM3, NPRL2, NRCAM, NRF1, NRP2, NRXN3, NSF, NSFL1C, NSMCE1, NSMCE3, NSUN2, NT5C2, NT5DC3, NT5E, NUB1, NUBPL, NUCB1, NUCB2, NUDCD1, NUDT12, NUDT15, NUDT5, NUP107, NUP58, NUP98, NXF1, OAS3, OCIAD2, ODF2, ODR4, OGFOD1, OLFM1, OLFML1, OLFML3, OSBP2, OSBPL2, OSBPL3, OSBPL8, OSGEP, OTUD6B, OTULINL, P4HB, P4HTM, PAFAH1B2, PAICS, PALS1, PAM, PARN, PARP1, PCDH8, PCNA, PCYOX1, PCYOX1L, PDCD6, PDGFD, PDIA4, PDIA5, PDLIM4, PDXDC1, PEPD, PF4, PFDN5, PFKP, PGAM1, PGAM5, PGM1, PGM2, PGM3, PGRMC2, PHAX, PHC1, PHF6, PHGDH, PHYHIP, PHYKPL, PI4KA, PICALM, PIGG, PIGK, PIGN, PIGU, PIK3IP1, PIP4K2A, PIR, PJA2, PLA2G15, PLA2G4C, PLBD2, PLCB1, PLCB4, PLCG1, PLCXD3, PLEKHA2, PLEKHF2, PLPBP, PLXDC1, PLXNA2, PMPCA, PMS2, PNKP, POFUT1, POFUT2, POGLUT1, POLB, POLR2C, POLR3A, POLR3B, POLR3D, POLR3F, PON2, POP7, POU1F1, PPA1, PPFIA2, PPFIBP2, PPIB, PPIH, PPIL2, PPIL3, PPIL4, PPM1K, PPP1CA, PPP1R12A, PPP1R12C, PPP1R2, PPP1R3D, PPP2CA, PPP2R2B, PPP2R2D, PPP2R5A, PPP2R5E, PPP3CA, PPP4C, PPP4R2, PPP4R3A, PRAF2, PRDX4, PREB, PREX2, PRKAB1, PRKACA, PRKACB, PRKAR1A, PRKAR2B, PRKCA, PRKCI, PRKCSH, PRKD1, PRKD2, PRKG2, PRL, PRPF6, PRRC1, PRRC2B, PRSS23, PRUNE2, PSAP, PSD3, PSIP1, PSMB10, PSMB8, PSMD5, PSME1, PSME2, PSMG3, PTBP1, PTBP2, PTGR1, PTN, PTPN1, PTPN2, PTPN23, PTPRE, PTPRK, PTPRZ1, PTRHD1, PUM3, PURA, PUS7, PVR, PWP1, PYCR1, PYM1, QKI, QSOX1, QSOX2, RAB11FIP1, RAB1A, RAB21, RAB22A, RAB23, RAB24, RAB27A, RAB27B, RAB28, RAB2A, RAB2B, RAB33A, RAB33B, RAB36, RAB3A, RAB3GAP1, RAB3GAP2, RAB43, RAB6A, RAB8A, RAB9A, RAB9B, RABAC1, RACK1, RAE1, RALGAPB, RANBP3, RANGAP1, RAP1GAP, RARS1, RASA1, RASA3, RASAL2, RAVER1, RAVER2, RBBP9, RBM12, RBM15B, RBM19, RBM3, RBM39, RCN1, RCN2, RCN3, RDH10, RECQL, REPS1, RFC1, RFC3, RFC4, RFC5, RFT1, RGS7, RHBDD2, RIGI, RIMBP2, RIOX1, RIOX2, RNF14, RNF170, RNF2, RNMT, ROCK2, RPA2, RPH3AL, RPL10A, RPL11, RPL21, RPL30, RPL31, RPL32, RPL37A, RPL9, RPLP2, RPN1, RPN2, RPP30, RPRD1A, RPRD1B, RPS10, RPS12, RPS13, RPS16, RPS2, RPS23, RPS24, RPS27A, RPS28, RPS3, RPS4X, RPS5, RPS6KA2, RPS7, RPUSD2, RRBP1, RRM2B, RRP12, RRS1, RTCA, RTCB, RTF1, RTN4IP1, RTRAF, RUSF1, RWDD4, RXRG, S100A6, SACS, SAE1, SAMD4B, SAMD9, SAP30BP, SAR1A, SAR1B, SARAF, SART1, SBNO1, SBSPON, SCAF11, SCAF4, SCAMP1, SCD5, SCFD1, SCFD2, SCG5, SCYL1, SDAD1, SDF2L1, SDF4, SEC13, SEC16A, SEC22B, SEC23A, SEC23B, SEC23IP, SEC24A, SEC24B, SEC24D, SEC31A, SEC61A1, SEC63, SELENOM, SEMA3A, SEPHS1, SERINC1, SERPINA3, SERPINC1, SERPINI1, SET, SETD3, SETD7, SEZ6L2, SF3A1, SF3A3, SF3B2, SF3B4, SFT2D3, SGCD, SGCE, SGSM1, SGTA, SGTB, SH3BGRL, SH3BGRL2, SHC1, SHFL, SHPK, SIL1, SIN3B, SIPA1L1, SIRT6, SKIC2, SKIC3, SKIC8, SLC12A4, SLC17A5, SLC17A6, SLC27A2, SLC2A13, SLC30A5, SLC30A7, SLC33A1, SLC35A2, SLC35E1, SLC38A10, SLC39A14, SLC39A7, SLC4A8, SLC61A1, SLC6A17, SLFN5, SLIT1, SLK, SMARCA2, SMARCAD1, SMC1A, SMCHD1, SMPD1, SMPD3, SMU1, SNAP25, SND1, SNRPB2, SNRPE, SNRPG, SNTB1, SNTB2, SNX30, SNX4, SNX5, SNX8, SNX9, SORCS2, SP100, SPAG9, SPARC, SPCS2, SPCS3, SPP2, SPRYD7, SPTLC1, SPTLC2, SQSTM1, SRBD1, SREK1, SRM, SRP14, SRP19, SRP54, SRP68, SRP72, SRP9, SRPK2, SRPRA, SRPRB, SRPX2, SSR1, SSR3, SSR4, SSU72, ST8SIA3, STAM2, STAT1, STAT3, STEAP4, STK11IP, STRAP, STRBP, STRN, STT3A, SUGT1, SULF2, SUMF2, SUPT5H, SURF4, SYAP1, SYBU, SYMPK, SYN3, SYNCRIP, SYNJ1, SYNPO, SYT11, SYTL2, TACC2, TAOK1, TAP1, TAP2, TARS1, TARS3, TASOR2, TBC1D1, TBC1D10A, TBC1D15, TBC1D23, TBC1D4, TBC1D8B, TBCEL, TBL2, TBPL1, TCEAL5, TCTN1, TECPR1, TENT5A, TERF2, TF, TFB2M, TFG, TFRC, TGFBR1, THOC1, THTPA, THUMPD3, THY1, TIAL1, TIMP3, TM9SF2, TM9SF3, TM9SF4, TMA16, TMED10, TMED2, TMED3, TMED4, TMED5, TMED9, TMEM129, TMEM163, TMEM165, TMEM167A, TMEM168, TMEM175, TMEM209, TMEM214, TMEM263, TMEM33, TMEM38B, TMEM59, TMEM67, TMEM87A, TMEM87B, TMEM9B, TMF1, TMOD1, TMTC3, TMX1, TMX4, TNPO1, TNPO3, TNR, TNRC6B, TOE1, TOR1AIP1, TOR1B, TOX4, TP53BP1, TP53RK, TPD52L2, TPGS1, TPP1, TPRKB, TPT1, TRAM1, TRAPPC1, TRAPPC11, TRAPPC12, TRAPPC4, TRAPPC6B, TRAPPC8, TRIM27, TRIM4, TRIP4, TRIT1, TRMT112, TRMT1L, TRMT61A, TRNT1, TSC1, TSHB, TSLIG3A, TSLIG3B, TSNAX, TSPAN13, TSPYL1, TSR1, TSSC4, TTC13, TTC39B, TTC39C, TTC5, TTC7B, TTC8, TUB, TUBA1C, TUBA8, TUBB, TUBB3, TUBGCP5, TXLNA, TXLNG, TXNDC12, TXNDC15, TXNDC5, TXNRD1, UBA2, UBA5, UBA6, UBAP2L, UBE2N, UBE2V2, UBE3A, UBL4A, UBLCP1, UBXN4, UCHL1, UCHL3, UCKL1, UFL1, UFM1, UFSP2, UGCG, UGDH, UGGT2, UPF1, UPF2, UPF3B, URB1, USE1, USO1, USP10, USP13, USP14, USP39, UTP6, UTRN, UXS1, VAMP4, VARS1, VAT1L, VCP, VKORC1L1, VLDLR, VPS13B, VPS45, VPS50, VPS54, VTI1B, VWA7, WARS1, WASHC1, WASHC3, WASHC4, WBP4, WDR1, WDR12, WDR19, WDR20, WDR44, WDR55, WFS1, WRAP53, XPNPEP1, XPOT, XRCC1, XRCC4, XRN2, XTBD1, YIF1A, YIF1B, YIPF2, YIPF3, YKT6, ZC3H15, ZC3HAV1, ZER1, ZFP91, ZFPL1, ZMPSTE24, ZNF622, ZRANB2
Column: 41422_2022_736_MOESM16_ESM.xlsx-DEG_protein-Differential_expression_between_tumors_of_one_immune_clusterversus_the_rest_at_protein_levels_Wilcoxon_test_P_0_05
Caption: proportion of different cell types in the tumor microenvironment (Fig. 5a; Supplementary information, Table **S7**)  Table S7

Paper: PMC9715725 (part 4 of 5)
